Gene lists read by software from the paper's tables and supplementary files (Rummagene). Names were converted to human gene symbols, whatever the organism studied; row order is not kept.

Genes (67): ACAD8, ACP3, AHCYL2, ALB, ALG12, ALG13, ALPP, APCS, APOH, AQP1, AUH, B2M, BLK, C4BPB, C5, C9, CFH, CFHR2, CLPP, COPS7A, CP, DHRS3, DIS3, DNAJA2, ECM1, ENOSF1, EPHX2, F11R, FOCAD, FZD1, HBA1, HBB, IAH1, IL6ST, KIF17, KLK1, LARP1, LMBRD1, LRG1, MAPRE1, MLH1, MTMR2, OLFML1, PDHB, PLBD2, PLEKHO2, PRDX2, PRKAR2A, PROS1, PSG6, RBM27, RBMXL1, RELL1, SACS, SIPA1L1, SMARCE1, SNX17, SOS1, SQLE, STN1, TGFBR1, TIMM9, TSC2, UBFD1, VPS37C, WDR43, XDH
Column: 12014_2022_9387_MOESM2_ESM.doc-1-Protein
Caption: by biopsy, and those not treated with hormone immunosuppressants were selected. A total of **2**  Additional file 2: Table S1. Clinical characteristics of the patients with IgAN and normal control in the discovery cohort. Table S3. The expression of DEPs in IgAN. Table S4. The top 10 GO BP analysis of upregulate and downregulate in DEPs of IgAN. Table S5. The expression of DAMs in IgAN. Table S6. The pathway of DAMs enrichment in IgAN. Table S7. Clinical characteristics of the patients with IgAN and normal control in the validation cohort

Paper: PMC9793667
